Source: Rummagene, which extracts columns of genes from supplementary tables. Genes are given as human symbols even where the study used another organism, and not in the table's order.

Genes (423): A2M, ACAT2, ACOT7, ACTB, ACTG1, ACTN4, ADAM10, ADGRL2, AHCY, AHNAK, AHSG, AKAP12, AKR1B1, ALDOA, ANXA1, ANXA11, ANXA2, ANXA4, ANXA5, ANXA6, ANXA7, APRT, ARF3, ARF4, ARF5, ARF6, ARHGDIA, ARRDC1, ATIC, ATP1A1, ATP1B1, ATP1B3, ATP2B1, ATP6V0D1, ATP6V1A, AZGP1, BASP1, BRK1, BROX, BSG, BTN2A1, BUB3, C3, CAB39, CACNA2D1, CALM3, CAND1, CAP1, CAPZA1, CAPZA2, CAPZB, CASP14, CBR1, CCT2, CCT3, CCT4, CCT5, CCT6A, CCT7, CCT8, CD109, CD151, CD276, CD47, CD55, CD59, CD63, CD81, CD9, CD99L2, CDC37, CDC42, CDH2, CDK1, CEP55, CFL1, CFL2, CHMP4A, CHMP4B, CIB1, CKB, CLIC1, CLIC4, CLTC, CLU, CNN3, CNP, CNTN1, COPS4, CPNE3, CSK, CTNNA1, CTPS1, CTSD, CXADR, CYRIB, DCD, DCTN2, DIP2B, DLG3, DNAJA2, DRG1, DSG1, DSG2, DSP, DYNC1I2, EDIL3, EEF1A1, EEF1D, EEF1G, EEF2, EHD4, EIF2S1, EIF3F, EIF3I, EIF3L, EIF4A1, EIF4A3, ENO1, ENO2, ENPP1, EPB41, EPB41L2, EPB41L3, EPHA7, ETF1, EZR, F11R, F5, FABP5, FASN, FKBP4, FN1, FSCN1, GAPDH, GDI1, GDI2, GGCT, GGH, GLIPR2, GLO1, GNA13, GNAI1, GNAI2, GNAI3, GNAO1, GNAS, GNB1, GNB2, GNB4, GNG12, GOLGA7, GPC6, GPI, GPM6A, GSTO1, H2AC20, H2BC21, H3-3A, H4C1, HBA1, HEBP1, HLA-A, HLA-B, HLA-C, HLA-G, HMGCS1, HPRT1, HRAS, HRNR, HSP90AA1, HSP90AB1, HSP90B1, HSPA1B, HSPA2, HSPA4, HSPA5, HSPA6, HSPA8, HSPD1, HSPH1, IGSF3, IGSF8, INPP5A, IQGAP1, IRS4, ITGA1, ITGA2, ITGA3, ITGA4, ITGA5, ITGA6, ITGA7, ITGAV, ITGB1, ITIH2, JAM3, JUP, KCTD12, KPNA2, KPNB1, KRAS, KRT1, KRT10, KRT13, KRT14, KRT16, KRT17, KRT2, KRT4, KRT5, KRT6A, KRT6B, KRT73, KRT9, LAMP1, LAP3, LDHA, LDHB, LGALS3BP, LIN7A, LIN7C, LMAN2, LRRC57, M6PR, MAD2L1, MAPK1, MARCKS, MARCKSL1, MAT2A, MBLAC2, MCAM, MDH1, MFGE8, MOB1B, MPZL1, MSN, MTHFD1, MVB12A, NAPA, NCAM1, NCS1, NCSTN, NDRG1, NDRG2, NECTIN2, NHERF1, NME1, NPTN, NRP1, NUDC, OCLN, OTUB1, PA2G4, PACSIN2, PAICS, PARK7, PCBP2, PCMT1, PDCD10, PDCD6, PDCD6IP, PEBP1, PEF1, PGAM1, PGD, PGK1, PGLS, PGM1, PHGDH, PITPNB, PKM, PLS3, PLSCR1, PLXNB2, PNP, POTEE, PPA1, PPIA, PPP1CC, PPP2R1A, PRDX1, PRDX2, PRDX6, PRKAR2A, PRMT5, PRPS1, PSMA1, PSMA3, PSMA4, PSMA6, PSMA7, PSMB2, PSMB5, PSMB6, PSMD11, PSMD2, PTGFRN, PTK7, PTP4A2, PTPRA, PTPRF, PVR, PZP, RAB10, RAB11A, RAB13, RAB14, RAB18, RAB1A, RAB1B, RAB21, RAB22A, RAB23, RAB2B, RAB31, RAB35, RAB4A, RAB5A, RAB5B, RAB5C, RAB6A, RAB7A, RAB8A, RAC1, RAC3, RACK1, RALA, RALB, RAN, RAP1A, RAP1B, RAP2A, RAP2B, RAP2C, RDX, RHEB, RHOA, RHOB, RHOG, RP2, RPL10A, RPLP0, RPS11, RPS18, RPS2, RPS3, RPSA, RRAS, RRAS2, RUVBL1, RUVBL2, SAR1A, SCAMP3, SCARB1, SDCBP, SEPTIN2, SERPINC1, SH3GL1, SHISA2, SLC12A2, SLC16A1, SLC1A5, SLC29A1, SLC38A1, SLC3A2, SLC7A5, SLIT2, SNAP23, SNAP29, SRC, SRI, ST13, STIP1, STMN1, STOM, STRAP, STX12, STX2, STX4, STX7, SYNGR2, TAGLN2, TALDO1, TCP1, TENM3, TFRC, TKT, TMED10, TMED9, TPI1, TPM3, TSG101, TSPAN6, TSPAN9, TTYH3, TUBB, TUBB2A, TUBB4B, TUBB6, TXN, UBA1, UBA52, UBE2M, VAMP3, VAT1, VCL, VIM, VPS28, VPS37B, VPS4A, VPS4B, VTA1, WDR1, YARS1, YES1, YKT6, YWHAB, YWHAE, YWHAG, YWHAH, YWHAQ, YWHAZ
Column: JEV2-10-e12138-s004.xlsx-HEK_DG_and_Chitosan-Unnamed_1
Caption: in chitosan‐isolated EVs were also found in density gradient‐isolated EVs (Supplementary Figure S11, Supplementary **Excel file S3**)  Supporting Information  Click here for additional data file

Genes (826): AAMP, AARS1, AARSD1, ABCE1, ABCF1, ABI2, ACAN, ACE, ACIN1, ACLY, ACP1, ACSL4, ACTA1, ACTL6A, ACTR1A, ACTR2, ACTR3, ADAM9, ADAMTS3, ADH5, ADK, ADSS2, AFP, AGRN, AHCYL1, AHSA1, AIMP1, AIMP2, AK1, AKR1A1, AKR7A2, ALCAM, ALDH7A1, ALDH9A1, ANAPC10, ANAPC7, ANP32A, ANP32B, ANP32D, ANP32E, ANTXR2, AP1M1, AP2S1, AP3B1, AP3M1, AP3S1, APEX1, APLP2, APMAP, APOA1, APOB, APOC1, APOE, APOM, APP, ARCN1, ARIH1, ARL15, ARL2, ARL8B, ARPC1A, ARPC3, ASS1, ATG3, ATP5F1A, ATP5F1B, ATP6AP1, ATP6AP2, ATP6V1B2, ATP6V1G1, BAG2, BAIAP2, BANF1, BCAP31, BCCIP, BGN, BLMH, BMP1, BOD1L1, BOLA2, BPGM, BRD2, BZW1, C1QBP, C1QL1, C1QTNF3, C4A, C9, CACNA2D2, CACYBP, CAD, CADM1, CALR, CAMK2D, CANX, CAPRIN1, CBX5, CCAR1, CCAR2, CCBE1, CD2AP, CD46, CD82, CDC123, CDK11A, CDK18, CDK2, CDK4, CDK5, CEP290, CERT1, CHD4, CHMP1A, CHMP5, CHORDC1, CHST3, CLEC11A, CLEC3B, CLIP1, CLNS1A, CLSTN1, CLUH, CNRIP1, COCH, COL12A1, COL14A1, COL18A1, COL2A1, COL4A2, COL4A5, COL5A1, COL9A1, COPA, COPB2, COPS2, COPS3, COPS5, COPS6, COPS7A, COPS7B, COPS8, COPZ1, COTL1, CPD, CPE, CPNE1, CPNE8, CPVL, CPXM1, CRTAP, CRYZ, CSDE1, CSF1, CSNK2A1, CSNK2B, CSPG4, CSRP2, CTPS2, CYSTM1, DAG1, DARS1, DBN1, DCAF1, DCK, DCTN1, DCTN3, DCTN5, DDAH1, DDAH2, DDB1, DDOST, DDT, DDX1, DDX17, DDX19B, DDX21, DDX39B, DDX3X, DDX47, DEK, DHFR, DHX15, DHX9, DLG1, DNAJA1, DNAJB6, DNAJC5, DNAJC7, DNASE1L1, DNM1, DNMT1, DPYSL2, DPYSL3, DR1, DRAP1, DSTN, DYNC1H1, DYNC1LI1, DYNLL1, ECE1, EDC4, EEF1A2, EEF1B2, EEF1E1, EFNB1, EFTUD2, EGFLAM, EGFR, EIF1AX, EIF2B3, EIF2B5, EIF2S3, EIF3A, EIF3B, EIF3CL, EIF3D, EIF3E, EIF3G, EIF3H, EIF3K, EIF3M, EIF4A2, EIF4E, EIF4G1, EIF5, EIF5A, EIF5B, EIF6, ELOC, EMILIN2, EMILIN3, ENO3, EPHA2, EPRS1, EPS15, ESD, ESF1, EXOSC4, F10, F2, FARSA, FBLN1, FERMT3, FKBP15, FKBP1A, FKBP3, FLNA, FLNB, FMOD, FNDC1, FREM2, FTH1, FTL, FTSJ3, FUCA2, G3BP1, G3BP2, G6PD, GABARAPL2, GALK1, GANAB, GAPDHS, GAPVD1, GARS1, GART, GAS1, GBA1, GC, GFUS, GID8, GLA, GLOD4, GLRX3, GNG5, GNL1, GNPDA1, GNPNAT1, GOLIM4, GPC1, GPC2, GPC3, GPC4, GPHN, GPS1, GRB2, GRWD1, GSN, GSPT1, GSR, GSTM2, GSTM3, GSTP1, GTF2A1, GTF2A2, H1-2, H2AC21, H2AC25, H2AZ2, H2BC12, HABP2, HAPLN1, HAPLN3, HAT1, HDAC1, HDAC2, HDAC3, HEXB, HGFAC, HINT1, HINT3, HMGB1, HNRNPA1L2, HNRNPC, HNRNPH1, HNRNPK, HNRNPM, HNRNPR, HNRNPU, HNRNPUL2, HS3ST3A1, HSPA4L, HSPE1, HSPG2, HTATSF1, HTRA1, HUWE1, HYOU1, IDH1, IDI1, IFT27, IGF1R, IGF2BP1, IGF2R, IGSF10, IGSF22, ILF2, ILF3, IMPDH2, INA, INSR, IPO4, IPO5, IPO7, ITGB5, ITIH3, ITIH4, KDM1A, KHDRBS1, KIAA1549, KIF5B, KLC1, KPNA3, KRT20, KRT77, KRT78, KRT80, LAMA1, LAMA4, LAMA5, LAMB1, LAMB2, LAMC1, LARS1, LAS1L, LCAT, LEO1, LGALSL, LNPEP, LOXL2, LOXL3, LPL, LRBA, LRP1, LRRC1, LUC7L2, LYN, LYPLA1, LYZ, MACROH2A1, MACROH2A2, MAGED2, MAGOHB, MAP1B, MAP2K1, MAP2K2, MAPK3, MAPRE1, MAPRE2, MBD3, MBTPS1, MCM2, MCM3, MCM4, MCM6, MCM7, MDH2, MDK, MEAK7, MED11, MED20, MED4, MFAP4, MIA3, MIF, MITD1, MOXD1, MPST, MRI1, MRTO4, MSH2, MT-CO2, MTA2, MTAP, MVB12B, MXRA5, MYG1, MYH9, MYL12B, MYL6, NAA10, NAA15, NAA50, NACA, NAF1, NANS, NAP1L1, NAP1L4, NAPG, NASP, NAXE, NCAN, NDNF, NDRG3, NEFM, NHSL3, NIBAN2, NID1, NID2, NLE1, NME2, NOLC1, NONO, NOP2, NOTCH2, NPEPPS, NPM1, NPM3, NRAS, NRBP1, NRDC, NRP2, NRXN1, NRXN3, NSF, NSUN2, NTMT1, NTPCR, NUCLEOLIN, NUDT21, NUDT5, OGN, OLA1, OS9, P3H1, P4HB, PABPC1, PABPC4, PAF1, PAFAH1B1, PAFAH1B3, PAK2, PAM, PARP1, PAXIP1, PCBP1, PCDH7, PCNA, PCOLCE2, PCSK5, PCSK6, PDCD5, PDIA3, PDIA4, PDIA6, PDXK, PELP1, PFAS, PFN1, PFN2, PGK2, PGP, PGRMC1, PHB1, PHB2, PIN1, PIP, PIP4K2B, PIP4K2C, PITPNA, PLG, PLOD1, PLPBP, PLSCR3, PM20D2, PMVK, PODXL, PODXL2, POLR1A, POLR1C, POLR1D, POLR2C, POLR2E, POLR2H, POSTN, PPAT, PPIB, PPID, PPM1G, PPP1CA, PPP1CB, PPP1R7, PPP2CA, PPP2R2A, PPP4C, PPP5C, PPP6C, PPP6R3, PRDX4, PRDX5, PRKAG1, PRKAR1A, PRKCSH, PRKDC, PRMT1, PRPF19, PRPF31, PRPF8, PRPS2, PRPSAP2, PRSS23, PSAT1, PSMA2, PSMA5, PSMB1, PSMB3, PSMB4, PSMB7, PSMC1, PSMC2, PSMC3, PSMC4, PSMC5, PSMC6, PSMD1, PSMD13, PSMD14, PSMD7, PSMD8, PSME1, PSME3, PTGES3, PTMA, PTPRZ1, PTX3, PURA, PURB, PWP1, PYCR3, PYGL, QDPR, RAB11B, RAB3C, RAB6B, RABGGTB, RACGAP1, RAD23B, RANBP1, RANBP2, RANBP3, RANBP9, RANGAP1, RBBP4, RBBP5, RBBP7, RBM17, RBM39, RBX1, RCC1, RCC2, REPS1, RFC3, RFC4, RFTN1, RHOC, RMDN3, RPA1, RPA2, RPL11, RPL12, RPL13, RPL14, RPL15, RPL17, RPL18, RPL18A, RPL22, RPL23, RPL24, RPL26, RPL27, RPL28, RPL30, RPL32, RPL34, RPL35A, RPL5, RPL7, RPL7A, RPL8, RPL9, RPLP1, RPLP2, RPS12, RPS15A, RPS16, RPS17, RPS20, RPS21, RPS23, RPS25, RPS26, RPS27, RPS3A, RPS4X, RPS5, RPS6, RPS7, RPS8, RRM1, RSU1, RTCB, RTF1, RTN4, S100A8, SAFB, SART3, SCARB2, SCPEP1, SCRIB, SDC2, SDC4, SDK2, SEC13, SEC22B, SEPTIN9, SERPIND1, SERPINE2, SERPINF1, SERPINH1, SERPINI1, SET, SF3A1, SF3A2, SF3A3, SF3B3, SF3B4, SF3B6, SGTA, SHMT1, SIRT1, SKIC8, SLC25A6, SLC31A1, SLC39A10, SLK, SMARCA5, SMARCB1, SMARCC2, SMPDL3B, SMYD5, SND1, SNRNP200, SNRNP40, SNRPA, SNRPA1, SNRPB, SNRPB2, SNRPD1, SNRPD2, SNRPD3, SNRPE, SNX18, SNX2, SNX3, SNX6, SORD, SORT1, SPAG9, SPARCL1, SPECC1L, SPOCK1, SPOCK2, SPOCK3, SRM, SRP14, SRPX, SRPX2, SRRT, SRSF1, SRSF2, SRSF5, SRSF6, SRSF7, SSB, SSBP1, SSR1, SSRP1, ST8SIA2, ST8SIA4, STAT1, STAU1, STC2, STUB1, STX3, SUB1, SULF2, SULT1A1, SUMO1, SUPT16H, SUPT5H, SUSD5, SVIP, SYNCRIP, SYNGR1, SYPL1, TBCA, TBCB, TCOF1, TFG, TGFBI, TGFBR3, THBS1, THBS4, THOC5, TLL2, TLN1, TMEFF1, TNC, TNPO1, TOP1, TOP2A, TOR1B, TP53, TP53BP1, TPM4, TPP2, TRAPPC3, TRIM28, TUBA1A, TUBA1C, TUBA4A, TUBAL3, TUBB1, TUBB2B, TUBB3, TUBB4A, TUBG1, TXNDC9, U2AF2, U2SURP, UBA2, UBA3, UBE2E1, UBE2H, UBE2I, UBE2K, UBE2L3, UBE2N, UBE2O, UBE2V1, UBE2V2, UBR5, UBTD1, UBTD2, UBXN7, UCHL1, UCK2, ULBP2, UPF1, UQCRC1, UROD, USO1, USP14, USP15, USP5, UXS1, VAMP7, VARS1, VCAN, VCP, VDAC1, VPS29, VPS35, VTI1B, VTN, VWA1, WARS1, WASF2, WBP2, WDR26, WDR43, WDR5, WDR77, WDR82, WDR91, WTAP, XPNPEP1, XRCC1, XRCC5, XRCC6, XYLT1, XYLT2, YBX1, YPEL5, ZC3H13, ZC3H18
Column: JEV2-10-e12138-s004.xlsx-HEK_DG_and_Chitosan-Unnamed_4
Caption: in chitosan‐isolated EVs were also found in density gradient‐isolated EVs (Supplementary Figure S11, Supplementary **Excel file S3**)  Supporting Information  Click here for additional data file

Genes (100): ACTG2, ALB, ALDOC, ANO6, ARPC2, ARPC4, BAG5, BLVRA, CALML5, CDC50A, CHMP2A, CHMP2B, CHMP4C, CHMP6, CLDN6, CLDND1, CTNNB1, CTNND1, CYFIP1, DNPH1, DUSP14, EHD1, EPHB2, FERMT2, FLOT1, FLOT2, FLVCR1, GIPC1, GJA1, GJC1, GNA11, GNAQ, GOT1, GPM6B, GRK6, GSS, H1-4, H2BC18, HGS, IST1, KRT19, KRT27, KRT3, KRT32, KRT33A, KRT34, KRT35, KRT36, KRT38, KRT72, KRT75, KRT76, KRT82, KRT84, KRT85, KRT86, LMNA, LRRC15, LSR, MYADM, MYO1D, NCKAP1, PACSIN3, PKP1, PSEN1, PSMD6, PTP4A1, PTPN11, RAB12, RAB34, RAB3D, RAB8B, RARS1, RTN3, SCAMP1, SCAMP4, SELENBP1, SFN, SLC16A10, SLC19A1, SLC1A4, SLC2A1, SLC39A14, SLC44A1, SLC44A2, SLC7A1, SLC7A2, SNX5, STXBP1, STXBP2, STXBP3, TARS1, TMED2, TPT1, TSN, TSPAN14, TUBA1B, VANGL1, VPS25, VPS26A
Column: JEV2-10-e12138-s004.xlsx-HEK_DG_and_Chitosan-Unnamed_6
Caption: in chitosan‐isolated EVs were also found in density gradient‐isolated EVs (Supplementary Figure S11, Supplementary **Excel file S3**)  Supporting Information  Click here for additional data file

Paper: PMC8409086 (part 4 of 4)
